Gene lists read by software from the paper's tables and supplementary files (Rummagene). Names were converted to human gene symbols, whatever the organism studied; row order is not kept.

Genes (11): BMX ITK MAP2K7 TEC BLK BTK TXK ERBB2 JAK3 ERBB4 EGFR
Column: ijms-21-09269.nxml--Kinase
Caption: inhibited BMX, BTK and TXK while TEC, BLK, HER4 and EGFR were less affected (**Table 6**)  Inhibitory activity of compounds 12a–c on all protein kinases with an αD-1 cysteineBMXTXKBTKTECITKJAK3MKK7EGFRHER2HER4BLK

Paper: PMC7730235
